Paper: PMC11484868
Source: Rummagene, which extracts columns of genes from supplementary tables. Genes are given as human symbols even where the study used another organism, and not in the table's order.

Column: 41598_2024_Article_75695.nxml-Table_2-Gene1
Genes (6): CAT, GAPDH, IL10, IL6, NFKB1, SOD1
